Source: Rummagene, which extracts columns of genes from supplementary tables. Genes are given as human symbols even where the study used another organism, and not in the table's order.

Genes (12): AGTR1 IL6 ADRB2 ADRB1 TNFSF11 SERPINC1 VDR RYR1 OPRM1 CYP3A4 ABCC8 IL2
Column: 12859_2019_Article_2664.nxml--Target
Caption: Next, we conducted a literature search on the top 6**3**  High Scoring Pairs of Interest from TF ModelABCC8ADRB1ADRB2AGTR1CYP3A4IL2IL6OPRM1RYR1SERPINC1TNFSF11VDR

Paper: PMC6368709
